Gene lists read by software from the paper's tables and supplementary files (Rummagene). Names were converted to human gene symbols, whatever the organism studied; row order is not kept.

Genes (12): TNFRSF1A, HLA-E, IL10, COL1A2, COL5A2, ANGPT2, MGP, COL4A2, GJA4, MMP14, AQP2, CRHR1
Column: 1471-2156-15-66.pdf-3-Gene

Paper: PMC4057811
